Paper: PMC4357495
Gene lists read by software from the paper's tables and supplementary files (Rummagene). Names were converted to human gene symbols, whatever the organism studied; row order is not kept.

Column: pone.0119146.s011.xlsx-Sheet1-Note_The_power_to_detect_interacting_SNPs_of_methods_BOOST_IG_SNPsyn_are_compared_using_T2D_and_CAD_data_sets
Caption: SNPs (genes) and their potential biological impacts.). Mapping results are shown in supplementary material (**S1 File**)  WTCCC-SNP-SNP-comparison result.This file shows the mapping results of BOOST IG SNPsyn as well as the prediction power of the three methods.(XLSX)  Click here for additional data file
Genes (31): ADSS1 COL5A3 DIO2 DKKL1 ESR2 GNA11 GRIN2D HEATR5A HIF1A ITPK1 KASH5 KCNH5 KIF26A LRFN5 NOVA2 NUBPL PCK2 PRMT5 RBM23 RPS5 RTL1 SERPINA12 SERPINA3 SIVA1 SLC25A21 SLC7A7 STRN3 TMED10 TRA TTC7B UHRF1

Column: pone.0119146.s011.xlsx-Sheet1-Unnamed_2
Genes (39): ANGPTL4 APOC2 APOE CAD CLPTM1 COL5A3 COQ8B DKKL1 DNM2 DOCK6 EGLN2 FCAR FUT2 GNA11 GRIN2D HEATR5A HNRNPUL1 ICAM1 IER2 ITPKC KASH5 KCNH5 LDLR LRFN5 MDGA2 MIPOL1 NOVA2 NUBPL PRKD1 RAB4B RPS5 RSPH6A SLC25A21 SLC7A7 SMARCA4 SNRPA SUGP1 TOMM40 TRA

Column: pone.0119146.s011.xlsx-Sheet1-Unnamed_4
Genes (79): ACSBG2 AKAP6 ANKRD27 ATF5 BICRA BSPH1 BTBD2 C3 CACNA1A CALM3 CATSPERD CEP89 CERS4 CLC COL5A3 CTU1 DAD1 DHRS1 EEF2 EGLN3 ELL EPS15L1 GP6 GPATCH1 HEATR5A HNRNPC HNRNPUL1 KDM4B KHNYN KLHL26 LGI4 MDGA2 MED29 MIPOL1 MKNK2 MUC16 MYO9B NECTIN2 NGDN NOVA2 NPAS3 OLFM2 OR10G3 OR10H2 OR6J1 PAX9 PIN1 PLD3 PPP1R12C PPP2R1A PRORP PRPF31 PSG9 RALGAPA1 RANBP3 RASIP1 RBM23 RNASE7 RPS9 SALL2 SCAF1 SCFD1 SGTA SIGLEC5 SIPA1L3 SLC25A21 SLC7A10 SLC7A7 SMARCA4 SNX6 STXBP6 SUGP1 SYT3 TECR TRA TSLIG3C UNC13A VRK3 WDR88

Column: pone.0119146.s011.xlsx-Sheet1-Unnamed_6
Genes (14): COL5A3 DKKL1 GNA11 GRIN2D HEATR5A KASH5 LRFN5 NOVA2 NUBPL RPS5 SLC25A21 SLC7A7 TRA UHRF1

Column: pone.0119146.s011.xlsx-Sheet1-Unnamed_8
Genes (7): COL5A3 HEATR5A NOVA2 RBM23 SLC25A21 SLC7A7 TRA

Column: pone.0119146.s011.xlsx-Sheet1-Unnamed_10
Genes (9): COL5A3 HEATR5A MDGA2 MIPOL1 NOVA2 NPAS3 SLC25A21 SLC7A7 TRA

Column: pone.0119146.s011.xlsx-Sheet1-Unnamed_12
Genes (6): COL5A3 HEATR5A NOVA2 SLC25A21 SLC7A7 TRA
